Source: Rummagene, which extracts columns of genes from supplementary tables. Genes are given as human symbols even where the study used another organism, and not in the table's order.

Genes (2147): A4GNT, AACS, AAK1, AATF, ABCA1, ABCA13, ABCA4, ABCA7, ABCC8, ABCF2, ABHD6, ABI1, ABRAXAS1, ACACA, ACIN1, ACLY, ACOT2, ACOT9, ACOXL, ACSL4, ACSM6, ACTN1, ACTN4, ADAMTS20, ADAR, ADCY6, ADD3, ADGRA1, ADGRV1, ADNP, ADNP2, ADTRP, AFAP1L1, AFAP1L2, AFDN, AFF4, AFG2A, AGFG1, AGO2, AGPS, AHCTF1, AHCY, AHCYL1, AHDC1, AHNAK, AHNAK2, AHSA1, AK4, AK9, AKAP1, AKAP11, AKAP17A, AKAP8, AKAP9, ALDH18A1, ALMS1, ALYREF, AMER1, AMOT, AMOTL2, ANAPC1, ANK2, ANK3, ANKHD1, ANKRD11, ANKRD12, ANKRD17, ANKRD28, ANKRD31, ANLN, ANTXR2, ANXA1, ANXA2, ANXA8L1, AP1M1, AP2B1, AP3D1, AP4E1, APBB1, APBB2, APC, APOB, APP, ARFGAP1, ARFGAP2, ARGLU1, ARHGAP17, ARHGAP20, ARHGAP21, ARHGAP23, ARHGAP29, ARHGEF12, ARHGEF25, ARHGEF40, ARID1A, ARID1B, ARID2, ARID4B, ARID5B, ARL15, ARL6IP4, ARMCX3, ARMCX4, ASAP1, ASCC3, ASH1L, ASPSCR1, ATAD2, ATF7IP, ATG2B, ATM, ATP13A2, ATP1A1, ATP2A2, ATP5F1A, ATP5F1B, ATP5MF-PTCD1, ATP5PO, ATP6V0A4, ATP6V1A, ATP6V1G2, ATP6V1H, ATP8B2, ATR, ATRX, ATXN2, ATXN2L, AUTS2, BACH1, BAIAP2, BANP, BAP1, BARD1, BAZ1A, BAZ1B, BAZ2A, BAZ2B, BBS9, BBX, BCKDHA, BCL11A, BCL11B, BCL9, BCL9L, BCOR, BCORL1, BDNF, BEND3, BHLHE40, BIRC6, BLM, BMP2K, BMPR2, BMS1, BNC2, BOD1L1, BOP1, BPIFB1, BPTF, BRCA2, BRCC3, BRD4, BRD7, BRD8, BRIP1, BRIX1, BRPF1, BSN, BTBD3, BUB3, BUD13, BYSL, C1GALT1C1, C1orf116, C1orf35, C5AR1, CA10, CACHD1, CACNA1B, CACNA1G, CACTIN, CACUL1, CAD, CADM1, CADPS2, CAGE1, CALD1, CAND2, CAPRIN1, CAPZA1, CAPZB, CARD14, CASD1, CASP8AP2, CASZ1, CATSPER2, CATSPERD, CATSPERT, CAVIN1, CBFA2T2, CBLL1, CBX2, CBX3, CBX4, CBX5, CBX8, CCAR1, CCAR2, CCDC102A, CCDC150, CCDC158, CCDC174, CCDC6, CCDC68, CCNB1, CCNB3, CCNC, CCNK, CCNT1, CCP110, CCR8, CCSER2, CCT2, CCT3, CCT5, CCT6A, CCT8, CCZ1, CD2AP, CD2BP2, CD63, CDA, CDC20, CDC40, CDC42BPB, CDC42EP3, CDC5L, CDC7, CDC73, CDCA2, CDCA5, CDK11A, CDK12, CDK15, CDK5RAP2, CDKL5, CDKN2AIP, CDYL, CEBPB, CEBPZ, CECR2, CELF1, CENPC, CENPE, CENPF, CENPN, CENPU, CEP104, CEP120, CEP128, CEP131, CEP135, CEP152, CEP170, CEP170B, CEP192, CEP250, CEP350, CEP63, CEP95, CEP97, CEPT1, CFDP1, CFL1, CGNL1, CHAF1A, CHAMP1, CHD1, CHD1L, CHD2, CHD4, CHD6, CHD7, CHD8, CHD9, CHERP, CHKA, CHORDC1, CHRAC1, CHRNA9, CIAPIN1, CIC, CIP2A, CIRSR, CKAP2, CKAP5, CLASP1, CLASP2, CLASRP, CLCN4, CLIC5, CLINT1, CLSPN, CLTC, CLVS1, CMTR1, CMYA5, CNGA3, CNGA4, CNGB3, CNN2, CNN3, CNNM2, CNOT1, CNOT10, CNOT12, CNOT8, CNTRL, CNTROB, COIL, COL6A3, COL6A5, COMMD10, COPA, COPS3, COQ6, CORO1C, CORO7, CPO, CPOX, CPS1, CPSF2, CPSF3, CPSF4L, CPSF6, CPSF7, CRAMP1, CRCP, CREB3L3, CREB5, CREBBP, CRKL, CRNKL1, CROCC, CRP, CRYBG3, CSDE1, CSNK1A1, CSNK2B, CSRNP1, CSRP2, CSTF1, CSTF2, CSTF2T, CT45A3, CTBP2, CTDSP2, CTNNA1, CTNNB1, CTNND1, CTR9, CTSZ, CTTN, CUL7, CUL9, CUX1, CWC22, CWC25, CWC27, CWF19L1, CWF19L2, CYB5R1, CYFIP2, CYP4A11, DAAM1, DBF4, DBN1, DCAF13, DCLRE1A, DCLRE1B, DCLRE1C, DCN, DCP1B, DCTN4, DDB2, DDHD1, DDX10, DDX11, DDX17, DDX18, DDX20, DDX21, DDX27, DDX39A, DDX3X, DDX42, DDX46, DDX5, DDX50, DDX52, DDX6, DEK, DENND11, DENND1B, DENND4A, DENND4B, DENND4C, DEPDC7, DHRS2, DHX15, DHX16, DHX32, DHX33, DHX36, DHX38, DHX57, DHX8, DHX9, DIDO1, DIP2B, DIXDC1, DKC1, DLG1, DLG5, DMAC2L, DMAP1, DMTN, DMXL2, DNA2, DNAAF4, DNAH1, DNAH11, DNAH17, DNAH3, DNAH5, DNAH7, DNAH8, DNAH9, DNAJB13, DNAJC13, DNAJC6, DNM1, DNMBP, DNTTIP1, DNTTIP2, DOCK1, DOCK7, DOK1, DOT1L, DPF1, DPF2, DPP4, DPYSL2, DPYSL3, DPYSL5, DSG2, DSN1, DST, DSTYK, DTNB, DTX2, DUOX1, DUOX2, DUS1L, DUT, DVL1, DVL2, DYNC1H1, DYSF, E2F6, EBF3, EBNA1BP2, ECD, ECM2, EDC3, EDC4, EDF1, EDRF1, EEA1, EEF1G, EEF2, EFHC2, EFHD2, EFTUD2, EGR1, EHD1, EHMT1, EIF2A, EIF2AK3, EIF3A, EIF3B, EIF3C, EIF3D, EIF3F, EIF3J, EIF4B, EIF4ENIF1, EIF4G2, EIF5, ELAPOR2, ELAVL1, ELFN1, ELK3, ELOA, ELOVL5, EMD, EME1, EMSY, ENC1, ENTR1, EP300, EP400, EPB41L2, EPB41L3, EPB41L4B, EPC2, EPG5, EPHA2, EPHA7, EPM2AIP1, EPN2, EPRS1, EPS15, EPS15L1, ERBB4, ERBIN, ERC1, ERCC3, ERCC5, ERCC6, ERCC6L, ERF, ERH, ERO1A, ESF1, ESS2, ESYT1, ETFA, ETV3, ETV6, EXO5, EXOC4, EXOSC10, EXOSC7, EXOSC9, EYA3, EZH1, EZR, F8, FABP5, FAM120A, FAM120AOS, FAM161A, FAM171A1, FAM184A, FAM184B, FAM193A, FAM227B, FAM50A, FANCD2, FANCI, FANCM, FAR2, FARP2, FASN, FASTKD1, FAT1, FAT4, FBL, FBN3, FBRS, FBXO39, FDXR, FEM1B, FEN1, FERMT2, FGD6, FIGN, FIP1L1, FKBP5, FLACC1, FLII, FLNA, FLNB, FLNC, FLRT3, FLYWCH1, FN1, FN3KRP, FNBP1, FNBP4, FNIP2, FOSL1, FOSL2, FOXA2, FOXJ2, FOXK1, FOXK2, FOXM1, FOXP4, FRMD4B, FRMD6, FRMPD1, FRMPD3, FRMPD4, FRS2, FRYL, FSCN1, FSIP2, FTSJ3, FUBP1, FUBP3, FUS, FXR1, G3BP1, G6PD, GABBR2, GABRA2, GANAB, GANC, GAPDHS, GARIN5B, GART, GAS2L2, GATA4, GATAD2A, GATAD2B, GBF1, GBP4, GCN1, GGA3, GGCX, GIGYF1, GIGYF2, GLI2, GLMN, GLS, GLYR1, GMCL1, GMEB2, GNAI2, GNB1, GNB2, GNL2, GNL3, GNL3L, GOLGA2, GOLGA4, GOLGB1, GON4L, GPATCH1, GPATCH4, GPATCH8, GPD2, GPKOW, GPR132, GPR27, GPR83, GPT, GRID1, GRIK2, GRIN3A, GRM3, GRSF1, GSE1, GSPT1, GSR, GSTM1, GTF2E1, GTF2F1, GTF2F2, GTF2I, GTF3C1, GTF3C2, GTF3C3, GTF3C4, GTF3C5, GTPBP4, GUCY1A2, GUCY2D, GYPC, H1-2, H1-4, H1-5, H2AC14, H2BC13, H3-3B, H4C1, HADHA, HAS2, HAT1, HAUS6, HAUS8, HCFC1, HCFC2, HCN1, HDAC2, HDAC4, HDGF, HEATR1, HEATR5B, HELLS, HELQ, HERC2, HERC6, HEXIM1, HIRA, HIVEP1, HIVEP2, HIVEP3, HJURP, HK1, HLA-A, HMBOX1, HMCN1, HMGA1, HMMR, HNRNPA0, HNRNPA1, HNRNPA2B1, HNRNPA3, HNRNPAB, HNRNPC, HNRNPD, HNRNPDL, HNRNPF, HNRNPH1, HNRNPH2, HNRNPH3, HNRNPK, HNRNPL, HNRNPM, HNRNPR, HNRNPU, HNRNPUL1, HOXB13, HOXC11, HOXC13, HOXC9, HP1BP3, HPS5, HSD17B10, HSP90AA1, HSP90AB1, HSP90B1, HSPA1A, HSPA5, HSPA6, HSPA8, HSPA9, HSPB1, HSPD1, HSPH1, HTATSF1, HUWE1, IARS2, IBTK, ICE1, ICE2, IDE, IFI16, IFRD1, IFT80, IFT81, IGBP1, IGF2BP2, IGF2BP3, IGFL2, IGFN1, IGSF1, IGSF10, IGSF21, IGSF3, IK, IL16, IL36R, IL4R, ILDR2, ILF3, ILKAP, IMP3, IMPDH2, INCENP, ING3, INO80, INO80D, INPP5B, INTS10, INTS12, INTS13, INTS3, INTS8, IPCEF1, IPMK, IPO4, IPO7, IPO8, IPO9, IQCB1, IQGAP1, IRF2BPL, IRS1, ISL1, ISY1, ITGB1, ITPR1, ITPR2, ITPRID2, ITSN2, IWS1, JADE1, JADE3, JCAD, JMJD1C, JPT1, JPT2, JUN, JUNB, JUND, KANK1, KANK2, KANSL1, KANSL1L, KANSL3, KAT14, KAT8, KBTBD6, KCNB1, KCNH8, KDM2A, KDM3A, KDM3B, KDM5A, KDM6A, KHDRBS1, KHSRP, KIAA0232, KIAA0753, KIAA1217, KIAA1671, KIDINS220, KIF13B, KIF14, KIF18A, KIF18B, KIF20A, KIF20B, KIF22, KIF23, KIF24, KIF4A, KIF5B, KIF7, KIRREL1, KLF10, KLHL30, KLHL9, KMT2A, KMT2B, KMT2D, KMT2E, KNL1, KNOP1, KNTC1, KPNA2, KPNA3, KPNA6, KPNB1, KRI1, KRT18, KTN1, L3MBTL2, L3MBTL3, LAD1, LAMA2, LAMA3, LAMC2, LAMTOR1, LANCL2, LANCL3, LARP1, LARP1B, LARP4, LARS1, LAS1L, LASP1, LAT2, LBR, LCOR, LDB1, LDHA, LEMD3, LENG8, LGALS1, LIMD1, LIN54, LIN9, LLGL1, LMNA, LMNB1, LMO7, LMTK2, LPP, LRIG3, LRP1B, LRP4, LRP8, LRRC7, LRRC8A, LRTM3, LSG1, LTV1, LUZP1, LY9, LYPLA2, LZTS2, LZTS3, MACF1, MAD1L1, MAEA, MAFF, MAGEA4, MAGEB1, MAGEB2, MAGED1, MAGED2, MAGI1, MAGOHB, MAK16, MALT1, MAN2C1, MANEA, MAP1A, MAP1B, MAP2K4, MAP3K20, MAP3K4, MAP4, MAP7D1, MAP7D3, MAPRE1, MASTL, MAT2A, MATCAP2, MATR3, MAX, MAZ, MBD1, MBD3, MBD4, MBNL1, MBTD1, MCAM, MCCC1, MCM10, MCM3, MCM3AP, MCM4, MCM6, MCM7, MCMDC2, MCRIP1, MDC1, MDN1, MECOM, MECP2, MED1, MED12, MED13, MED14, MED23, MED26, MEF2D, MEPCE, MEX3A, MEX3C, MFAP1, MFN2, MGA, MIA2, MIA3, MICAL1, MICAL3, MIDEAS, MIF, MINDY4, MINK1, MIOS, MIS18A, MIS18BP1, MISP, MITF, MKI67, MKS1, MLH1, MLLT10, MLLT6, MMP1, MMP12, MMRN1, MMS22L, MNAT1, MNT, MOB4, MON2, MORC2, MPHOSPH10, MPHOSPH8, MPRIP, MRE11, MROH1, MROH2A, MRPS31, MRPS35, MSANTD3, MSH6, MSL1, MSL2, MST1R, MTA1, MTA2, MTCH2, MTCL2, MTF1, MTFR2, MTG1, MTMR10, MTMR3, MTR, MTREX, MTUS1, MUC5AC, MUS81, MX2, MYBL2, MYEF2, MYH15, MYH7B, MYH9, MYLK, MYO15B, MYO18A, MYO19, MYO1A, MYO3A, MYO5C, MYO6, MYO7A, MYOM2, N4BP2, NAA25, NAB1, NACA, NACC1, NAP1L1, NAP1L4, NASP, NAT10, NAV1, NAV2, NAV3, NBEAL1, NBN, NCALD, NCAPG, NCAPG2, NCAPH, NCBP2, NCBP3, NCOA1, NCOA2, NCOA3, NCOA4, NCOA5, NCOA6, NCOR1, NCOR2, NDC1, NDC80, NDE1, NDNF, NDRG3, NDUFA8, NEB, NECTIN2, NEDD1, NEIL2, NEK1, NEK3, NEK9, NELFA, NELFE, NEO1, NES, NETO2, NF1, NF2, NFAT5, NFATC1, NFATC2, NFATC3, NFATC4, NFIA, NFIB, NFIC, NFIX, NFRKB, NHS, NHSL2, NHSL3, NIFK, NIN, NIP7, NIPBL, NKAP, NKRF, NKTR, NMT1, NOC3L, NOL10, NOL6, NOL8, NOL9, NONO, NOP14, NOP2, NOP56, NOP58, NOSIP, NOTCH2, NPAT, NPLOC4, NPM1, NPM3, NPNT, NR0B1, NR2C2, NR4A2, NSD1, NSD2, NSD3, NSRP1, NTSR2, NUBPL, NUCLEOLIN, NUDC, NUDT21, NUFIP2, NUMA1, NUMB, NUP107, NUP133, NUP153, NUP155, NUP160, NUP214, NUP35, NUP43, NUP50, NUP62, NUP88, NUP98, NVL, NXF1, NXPE1, OBSCN, ODF2, OFD1, OLFML1, OMG, OR13C5, OR4K14, OR52K1, OR5B17, OR5V1, ORC2, ORC3, OSBPL9, OTOGL, OTUB1, OTUD5, OVCH1, PABPC1, PABPC4, PABPN1, PAF1, PAICS, PAK1IP1, PAK2, PALB2, PALLD, PALM2AKAP2, PALS1, PAN2, PAPOLG, PAPSS1, PAQR3, PAQR5, PARD3, PARK7, PARP1, PARP14, PARP4, PARP8, PATJ, PATL1, PAXBP1, PC, PCBP1, PCBP2, PCCA, PCCB, PCDH15, PCDH7, PCF11, PCM1, PCMT1, PCNP, PCNT, PCNX2, PCNX3, PDAP1, PDCD11, PDCD6IP, PDE4DIP, PDE6H, PDHB, PDIA3, PDIA6, PDLIM4, PDLIM5, PDLIM7, PDS5A, PEAK1, PER3, PES1, PEX14, PEX5, PFN2, PGS1, PHAX, PHB1, PHC2, PHF14, PHF2, PHF20L1, PHF21A, PHF3, PHF5A, PHF8, PHGDH, PHIP, PHLDB1, PHLDB2, PHOSPHO2, PHRF1, PI3, PI4KA, PIAS1, PIAS3, PIAS4, PICALM, PIEZO2, PIGB, PIK3C2A, PIK3C3, PINX1, PITPNC1, PITRM1, PITX1, PIWIL4, PKD2L1, PKHD1L1, PKM, PKN1, PKP1, PKP2, PKP4, PLCD4, PLEC, PLEKHA5, PLEKHA7, PLEKHG3, PLEKHM1, PLIN3, PLIN4, PLK1, PLN, PLRG1, PLXNA1, PML, PMPCB, PMS1, PNLIPRP3, PNN, POC1B, POC5, POGK, POGZ, POLA1, POLD1, POLD3, POLDIP3, POLE, POLG, POLR1E, POLR2A, POLR2B, POLR3E, POLR3F, POM121, POM121C, POP4, POU2F1, PPAN, PPFIA1, PPIA, PPIE, PPIG, PPIL2, PPIL4, PPM1D, PPM1G, PPP1CA, PPP1CB, PPP1CC, PPP1R10, PPP1R12A, PPP1R12B, PPP1R13L, PPP1R15B, PPP1R2, PPP1R26, PPP1R9A, PPP1R9B, PPP2R2A, PPP2R3A, PPP4R3A, PPP6R1, PPP6R3, PPRC1, PQBP1, PRAG1, PRAMEF12, PRAMEF19, PRCC, PRDM11, PRDM2, PRDX1, PRDX2, PRDX3, PRDX4, PRDX5, PRDX6, PREX1, PRG4, PRICKLE1, PRKAR1A, PRKDC, PRP4K, PRPF18, PRPF19, PRPF3, PRPF31, PRPF4, PRPF40A, PRPF40B, PRPF6, PRPF8, PRR11, PRR12, PRRC1, PRRC2A, PRRC2B, PRRC2C, PRRT2, PSEN2, PSIP1, PSMB3, PSMC3, PSMC5, PSMD12, PSMD2, PSMD4, PSME3, PSME3IP1, PSME4, PSPC1, PTBP1, PTBP3, PTCHD1, PTCHD3, PTMA, PTPN1, PTPN13, PTPN14, PTPN2, PTPN23, PTPRE, PTPRF, PTPRO, PTPRR, PTPRZ1, PUF60, PUM1, PUM2, PWP2, PXN, PYHIN1, QSER1, R3HDM1, RAB11FIP1, RAB11FIP5, RAB13, RAB18, RAB3GAP2, RACGAP1, RACK1, RAD18, RAD52, RAD54L, RAI14, RALGAPA1, RALY, RAN, RANBP2, RANBP3L, RANGAP1, RAPGEF3, RAPGEF4, RAPGEF6, RAPH1, RARS2, RASAL2, RASD2, RASSF6, RAVER1, RBBP4, RBBP6, RBBP8, RBM10, RBM11, RBM12, RBM12B, RBM14, RBM15, RBM15B, RBM17, RBM19, RBM22, RBM25, RBM26, RBM27, RBM34, RBM39, RBM41, RBM44, RBM5, RBM6, RBM7, RBMS1, RBMS2, RBMX, RC3H1, RCC2, RECQL, RECQL4, RECQL5, REPS1, RERE, RET, RETNLB, REV1, REV3L, REXO4, RFC1, RFC4, RGPD5, RGS10, RGS13, RHOT2, RIC1, RICTOR, RIF1, RIGI, RING1, RINL, RIPK1, RLF, RMI1, RNF113A, RNF133, RNF139, RNF169, RNF2, RNF20, RNGTT, RNMT, RNPS1, ROBO1, ROBO2, RP9, RPA1, RPAP3, RPF2, RPL10, RPL11, RPL13, RPL14, RPL15, RPL17, RPL18, RPL18A, RPL19, RPL22, RPL23, RPL24, RPL27A, RPL3, RPL32, RPL38, RPL4, RPL5, RPL6, RPL7, RPL7A, RPL8, RPL9, RPRD2, RPS11, RPS12, RPS13, RPS14, RPS15A, RPS16, RPS17, RPS2, RPS20, RPS21, RPS23, RPS28, RPS3, RPS3A, RPS4X, RPS6, RPS6KA1, RPS6KA5, RPS6KC1, RPS8, RRAS2, RRBP1, RREB1, RRP12, RRP15, RRP1B, RRP36, RRP7A, RRP8, RSBN1, RSBN1L, RSF1, RSL1D1, RSPH10B, RSRC2, RTF1, RTF2, RTN2, RTN3, RTN4, RUNX1, RUSC2, RUVBL1, RUVBL2, RXRA, RXRG, RYR1, RYR2, RYR3, SACK1B, SACK1G, SAFB, SAFB2, SAG, SALL1, SALL4, SAMD9, SAP130, SAP30BP, SARNP, SART1, SART3, SASH1, SASH3, SATL1, SAV1, SBNO1, SCAF1, SCAF11, SCAF4, SCAF8, SCAI, SCFD1, SCFD2, SCML2, SCN4A, SCN9A, SCRIB, SDE2, SDR16C5, SEC16A, SEC22B, SEC23IP, SEC24B, SEL1L2, SEMA3G, SENP1, SENP3, SERBP1, SERPINA12, SERPINA6, SERPINB10, SERPINB12, SERPINB8, SERPING1, SERPINH1, SETD1A, SETD1B, SETD2, SETX, SF1, SF3A1, SF3A3, SF3B1, SF3B2, SF3B3, SFMBT2, SFPQ, SFR1, SFSWAP, SGO2, SGSM2, SH3BP4, SH3GL2, SH3PXD2B, SH3TC1, SHANK1, SHANK3, SHCBP1, SHROOM2, SHROOM3, SHTN1, SIN3A, SIPA1, SIPA1L3, SIRT1, SIX4, SKA3, SKIL, SLAIN2, SLC12A1, SLC25A1, SLC25A3, SLC25A5, SLC25A6, SLC26A2, SLC2A1, SLC2A14, SLC36A4, SLC38A2, SLC39A14, SLC3A2, SLC4A1AP, SLC4A8, SLC5A1, SLC7A11, SLC7A2, SLC7A5, SLCO1B1, SLF2, SLFN12, SLFN14, SLITRK6, SLTM, SLU7, SLX4, SLX9, SMARCA1, SMARCA2, SMARCA4, SMARCA5, SMARCAD1, SMARCB1, SMARCC1, SMARCD1, SMARCD2, SMARCD3, SMARCE1, SMC3, SMCHD1, SMG7, SMN1, SMNDC1, SMPD2, SMU1, SNAP23, SNAP29, SNAPC3, SND1, SNRNP200, SNRPC, SNRPD1, SNRPD2, SNRPD3, SNRPE, SNRPF, SNRPN, SNW1, SNX1, SNX32, SNX9, SOCS7, SON, SORBS1, SORCS2, SOX9, SP2, SPAG5, SPAG7, SPAG9, SPATA2, SPDL1, SPDYE4, SPECC1, SPEF2, SPEN, SPG7, SPO11, SPTAN1, SPTBN1, SPTY2D1, SRCAP, SREK1, SRF, SRFBP1, SRP14, SRP54, SRP68, SRP72, SRPK2, SRPRA, SRPRB, SRRM1, SRRM2, SRRM5, SRSF10, SRSF11, SRSF3, SRSF6, SRSF7, SS18L1, SSR4, SSRP1, ST7L, STAMBPL1, STARD3, STARD9, STAT3, STAU1, STAU2, STEAP1, STEAP3, STIM1, STK3, STMN1, STON2, STRAP, STRIP1, STRIP2, STRN, SUCLG1, SUGP1, SUGP2, SULT1A4, SUPT16H, SUPT20H, SUPT5H, SUPT6H, SURF4, SURF6, SUZ12, SVIL, SWT1, SYF2, SYMPK, SYN2, SYNCRIP, SYNE1, SYNE2, SYNJ2, SYNPO, SYNRG, SYTL2, SYTL4, SZT2, TACC1, TADA3, TAF1, TAF15, TAF1A, TAF1C, TAF2, TAF3, TAF4, TAF6, TAF7L, TAF9, TAGLN2, TANC2, TANGO6, TARDBP, TASOR, TASOR2, TBC1D22A, TBC1D30, TBC1D31, TBC1D8, TBL2, TBL3, TBR1, TCERG1, TCF12, TCF20, TCOF1, TCP1, TDP2, TDRD1, TDRD12, TDRD7, TDRD9, TEAD1, TEC, TEKT4, TENM2, TESMIN, TET1, TET2, TET3, TEX10, TEX2, TFAP4, TFCP2, TFDP1, TFE3, TFIP11, TGS1, THAP2, THOC2, THOC3, THRAP3, TICRR, TJP1, TJP2, TLK2, TLN1, TLN2, TMEM131, TMEM201, TMEM209, TMEM245, TMEM62, TMF1, TMOD3, TMPO, TMPRSS2, TMX3, TNPO1, TNRC18, TNRC6A, TNRC6B, TNS1, TNS3, TNXB, TOMM70, TONSL, TOP2A, TOP2B, TOP3B, TOPBP1, TOX4, TP53BP1, TP53BP2, TPH1, TPM3, TPR, TPX2, TRAF3, TRAF3IP2, TRAK1, TRANK1, TRAPPC8, TRERF1, TRIM24, TRIM25, TRIM28, TRIM33, TRIM37, TRIP12, TRMT1, TRMT44, TRPC5, TRPM1, TRPM3, TRPM6, TRPM7, TRPS1, TRRAP, TSEN2, TSHR, TSHZ3, TSPAN18, TSPYL2, TSPYL5, TSR1, TTC14, TTC28, TTC29, TTC4, TTC8, TTC9C, TTF2, TTLL11, TTN, TUBA1B, TUBA1C, TUBB, TUFM, TXN, TXNDC12, TXNDC5, TXNL1, TXNL4B, TYK2, TYW5, U2AF2, U2SURP, UBA6, UBAP2, UBAP2L, UBE2O, UBE3B, UBE4B, UBN1, UBN2, UBR1, UBR4, UBR5, UBTF, UFD1, UFSP2, UHRF1, UIMC1, UNK, UPF1, UQCRC1, URB1, USP10, USP15, USP27X, USP28, USP34, USP36, USP38, USP40, USP42, USP5, USP54, USP7, USP8, UTP14A, UTP18, UTP20, UTP3, UTP6, UTRN, VANGL1, VAPA, VAPB, VARS1, VASH2, VAV3, VDAC1, VDAC2, VDAC3, VEZF1, VGLL4, VIM, VIRMA, VPS11, VPS13A, VPS13B, VPS13C, VPS33B, VPS4B, VPS50, VPS54, VWA5A, VWA8, WAC, WAPL, WARS1, WASHC2A, WASHC2C, WASL, WBP11, WDFY1, WDHD1, WDR18, WDR19, WDR3, WDR33, WDR35, WDR36, WDR43, WDR46, WDR55, WDR59, WDR70, WDR87, WDTC1, WFS1, WIPI2, WIZ, WLS, WRN, WRNIP1, WWC2, WWTR1, XAB2, XIAP, XIRP2, XPC, XRCC5, XRCC6, XRN1, XRN2, YAP1, YEATS2, YES1, YJU2, YLPM1, YTHDC1, YTHDF1, YTHDF2, YTHDF3, YWHAQ, YWHAZ, YY1AP1, YY2, ZBED4, ZBTB1, ZBTB10, ZBTB11, ZBTB21, ZBTB33, ZBTB7A, ZC3H11A, ZC3H13, ZC3H15, ZC3H18, ZC3H3, ZC3H4, ZC3H7A, ZC3HAV1, ZCCHC17, ZCCHC3, ZCCHC7, ZCCHC8, ZDBF2, ZDHHC5, ZFC3H1, ZFHX3, ZFP36L1, ZFP36L2, ZFP91, ZFR, ZFYVE1, ZGRF1, ZHX1, ZHX2, ZKSCAN4, ZMAT2, ZMYM2, ZMYM3, ZMYM4, ZMYM6, ZNF106, ZNF136, ZNF148, ZNF185, ZNF207, ZNF217, ZNF24, ZNF268, ZNF280C, ZNF280D, ZNF281, ZNF292, ZNF316, ZNF317, ZNF318, ZNF324, ZNF326, ZNF362, ZNF384, ZNF407, ZNF451, ZNF462, ZNF479, ZNF484, ZNF512, ZNF516, ZNF518A, ZNF532, ZNF536, ZNF585A, ZNF592, ZNF608, ZNF609, ZNF629, ZNF638, ZNF644, ZNF646, ZNF654, ZNF687, ZNF711, ZNF746, ZNF780B, ZNF823, ZNF85, ZNHIT6, ZSCAN18, ZSCAN25, ZSCAN32, ZSWIM8, ZXDC, ZYX, ZZZ3
Column: pbio.3001543.s011.xlsx-SAINTexpress_results-UV-treated_n_3_vs_CRAPome_controls

Genes (121): AATF, AHDC1, APC, ARHGAP29, ARID1A, ARID1B, BCL11B, BIRC6, BRCA2, BRCC3, BUD13, CASP8AP2, CCDC102A, CD63, CDCA5, CELF1, CEP152, CEP350, CLASRP, CLSPN, CMTR1, DCAF13, DCLRE1A, EDC3, EP300, ESS2, FAM171A1, FOSL1, FOSL2, FSIP2, GON4L, GPATCH4, GPR132, HELLS, HOXC13, IFI16, INCENP, ING3, INTS13, JUNB, JUND, KANK1, KAT14, KIF20B, KLF10, L3MBTL2, LAS1L, LAT2, MAGEB2, MCM10, MED12, MED23, MIA3, MIS18A, NAB1, NAV2, NF2, NFATC1, NFATC3, NFATC4, NHSL2, NKTR, NPAT, PARP4, PCNT, PDE6H, PDLIM4, PHF8, PHLDB1, PHLDB2, PINX1, PLEKHA5, PLEKHG3, PLK1, POC5, POGK, PPP1R15B, PRAG1, PRPF40B, PTPN14, RASAL2, RBM19, REV3L, RLF, SAV1, SCAI, SCFD2, SFMBT2, SFR1, SH3BP4, SIRT1, SLAIN2, SLX4, SMARCD3, SOX9, STAMBPL1, SYMPK, SYNRG, SYTL4, TASOR2, TCF12, TCF20, TDP2, TEAD1, TFAP4, TRMT1, UNK, USP34, USP42, XAB2, ZBTB10, ZBTB21, ZFP36L1, ZFP91, ZMYM3, ZNF185, ZNF292, ZNF384, ZNF516, ZNF609, ZZZ3
Column: pbio.3001543.s011.xlsx-SAINTexpress_results_-_filtered-Untreated

Genes (109): AHDC1, AMER1, APC, ARHGAP29, ARID1A, ARID1B, ASAP1, BCL11B, BRCA2, BRCC3, BUD13, CCDC102A, CD63, CDCA5, CELF1, CENPF, CEP152, CEP350, CLASRP, CLSPN, CMTR1, DCAF13, DCLRE1A, EDC3, EP300, FAM171A1, FAM193A, FOSL1, FOSL2, FUBP3, GON4L, GPATCH4, HELLS, HMMR, IFI16, INCENP, ING3, INTS13, JUNB, KANK1, KAT14, KIF20B, KIF22, L3MBTL2, LAT2, MAGEB2, MCM10, MED12, MED23, MEX3A, MIA2, MIA3, MIS18A, NAB1, NAV2, NF2, NFATC1, NFATC3, NFATC4, NPAT, PCNT, PDLIM4, PHF8, PHLDB1, PHLDB2, PINX1, PLEKHG3, POC5, PPP1R15B, PRAG1, RASAL2, RBM19, REV1, RLF, SCAI, SETD1B, SFR1, SH3BP4, SIRT1, SLAIN2, SLX4, SMARCD3, SOX9, STAMBPL1, STIM1, SYMPK, SYNRG, SYTL4, TASOR2, TCF12, TCF20, TDP2, TEAD1, TFAP4, TRMT1, UBR5, UNK, USP34, USP42, XAB2, ZBTB21, ZFP36L1, ZFP91, ZMYM3, ZNF185, ZNF292, ZNF384, ZNF516, ZZZ3
Column: pbio.3001543.s011.xlsx-SAINTexpress_results_-_filtered-UV-treated

Genes (16): BRCA1, BRCA2, CCT2, CCT8, EXO1, GAPDH, MRE11, POLH, RAD18, REV1, RIF1, RPA2, RUVBL1, SCAI, XPA, XPC
Column: pbio.3001543.s012.xlsx-Antibodies-ANTIBODIES
Caption: through FACS. Expanded clones were evaluated by immunoblotting to confirm SCAI KD/KO status. See **S3 Table**  List of antibodies, siRNAs, oligonucleotides sequences, cell lines, and plasmids.(XLSX)  Click here for additional data file

Paper: PMC9584372 (part 2 of 3)
